Gene lists read by software from the paper's tables and supplementary files (Rummagene). Names were converted to human gene symbols, whatever the organism studied; row order is not kept.

Genes (13): CCR7, ERBB2, GAPDH, GRB7, IGFBP4, KRT19, KRT20, MED1, RARA, SSTR2, STARD3, THRA, TOP2A
Column: bcr2824.nxml--Gene_name_primer
Caption: Their crossing point values were 19.2 ± 0.56, 18.7 ± 0.47 and 17.6 ± 0.4**3**  Gene amplification quantification relative to the SSTR2 reference geneaMED1DeletionNormalAmplificationTotalSTARD3HER2GRB7THRARARATOP2AIGFBP4CCR7KRT20KRT19GAS

Genes (11): CCR7, ERBB2, GRB7, IGFBP4, KRT19, KRT20, MED1, RARA, STARD3, THRA, TOP2A
Column: bcr2824.nxml--Gene

Paper: PMC3109584
